Paper: PMC8027274
Gene lists read by software from the paper's tables and supplementary files (Rummagene). Names were converted to human gene symbols, whatever the organism studied; row order is not kept.

Column: main.pdf-4-Target; main.nxml--Target
Caption: weaknesses of these approaches, and ongoing clinical trials using these methods are shown in **Table 2**  The clinical trials of the next generation of CAR-T cells in cancer immunotherapyCD44v6CD19CD123CD22CD171EGFRHER2BCMAB7H3MUC16CS1GD2MesothelinCD19/CD20Phase1/2/CD22/CD30/CD38/CD70/CD123GPC3CD19/20CD19/22
Genes (10): EGFR, CD22, GPC3, MUC16, TNFRSF17, CD276, ERBB2, L1CAM, IL3RA, CD19
